Paper: PMC4534026 (part 2 of 2)
Gene lists read by software from the paper's tables and supplementary files (Rummagene). Names were converted to human gene symbols, whatever the organism studied; row order is not kept.

Column: 12864_2015_1783_MOESM3_ESM.xls-Table_S7-Gene_Symbol_gene_symbols
Genes (1377): ANXA8L1, ABLIM1, FAS, GPATCH1, ITGA10, LYAR, GZMA, DIO2, PRKCQ, ANKS1A, PTPRZ1, OR4X2, PRPF6, CA12, BLNK, PHYHIPL, SIAH3, ELF5, EMD, ARMH4, HLA-G, LINGO2, EXOSC6, IGFBP2, DSG3, WBP11, CTXN3, TMEM74B, SFRP1, SCPEP1, MYL3, ENTPD3, AMTN, USP46, PIK3AP1, TREX2, REPS2, RPS6KA6, TMEM106A, P2RY14, H2AC12, PABPC3, RBM34, BZW2, FN3KRP, FOLR3, VNN1, FAT1, FAM162A, LRRC2, LACTB, SCML4, OR2T10, SLC35F1, SHC4, HLA-DOA, EVA1A, DOP1B, MUC1, VSIG1, H2AC4, ANKRD33, FBXW10B, TMEM150B, RNPC3, RUVBL1, CD1E, BCL2L15, COL4A1, ZBTB32, ANXA8, CALD1, ZEB2, TUBB4B, CRKL, TFAP2C, USP24, KRTAP15-1, MPZL2, KREMEN1, LMTK1, OR4D10, ST6GAL2, MYO10, HPCAL4, TNFSF4, SDK1, ITPKB, UNC5B, MIP, RWDD2A, METTL8, TCAIM, MINPP1, POGLUT1, NIT1, STMN1, ABCA1, OR6B2, TMEM95, TEX11, P3H2, GNB1, CLCA2, SMAD7, TMOD4, ZNF514, VOPP1, DHX9, FIGNL1, LARP4, ARSL, NEMF, GLB1L2, LUZP4, ITSN1, FBXL6, HERC5, RAB3A, NAT10, MYOM2, LMO3, FAM149B1, PDGFA, MBP, CYC1, TTC31, AQP11, GALT, ZNF492, ZNF774, INSYN1, OR5D3, NSUN7, HIGD2A, TUSC3, TNFRSF11B, MAFB, TMEM97, POMGNT1, RPS6KA3, ZDHHC11, UBE2F, PKHD1, RADX, ST3GAL3, USP12, CMTM6, PNN, CPE, TRIT1, IGSF3, BIN1, CLUL1, FXYD3, ZNF543, GPATCH2, ACOT1, ACBD3, PUS7L, PXDC1, TRPM7, SMG6, SLC39A13, SLC24A4, FAM167B, KCNA6, SLAMF8, IDI1, MITF, TGIF2LY, TBX3, SBNO2, VSTM2B, ITPR1, P2RX4, ARHGAP28, GADD45B, HARBI1, NSUN6, LAMC1, SAMD10, PCNA, ADAM8, SYT15, CETN1, MMP11, SLC25A37, ADGRF4, CLYBL, HEY1, HSPA2, SSMEM1, MEX3C, CPM, ZNF415, ZNF385B, LRRC8E, ZSCAN31, NUP98, BMAL1, RHCE, SMIM14, GPR176, STIL, HAPLN4, CCT8, PIM1, PPP2R2C, STAC, SFXN3, DNM3, NUDT3, INTS5, KRT82, ODAD2, SLC7A13, HRAS, TAF1L, UQCRFS1, PCSK5, NUDT13, HIP1, PNMA5, WDR25, NAA25, OR5M8, CTBS, TACR2, FAM216B, VENTX, EEF1E1, ASS1, GALNT6, MCCC1, PSD3, TLL1, COL14A1, RBP1, PM20D2, KIF5C, ALKBH7, MAGI1, LBX1, LDLRAD4, SFTA2, PTP4A2, FRK, MAPK10, TGIF2LX, CFH, A2M, VEGFC, EPHA4, OSTF1, IPO5, MYCL, LY96, ZNF587, MUC20, PADI2, C1QTNF5, IFNE, GPR19, COMMD8, MRPL9, SPATA18, ZNF584, SEMA6A, FSTL1, EMCN, ZNF248, CHSY3, SRF, ZNF69, GHSR, PFKFB1, TSHZ2, MEDAG, BOD1L1, CTNNBIP1, LGALS7, OTX2, MNS1, DNHD1, PMEPA1, DUS4L, TDG, SHISAL2B, PGAP6, TTR, MANF, ANP32B, KRTAP10-12, LYSMD1, ARL15, OR5K4, TMC8, TTLL12, ZNF655, CD63, CATSPERE, SLC25A31, DAPP1, MGA, CDS1, TRAPPC3, SART3, TCF12, SCGB2A2, DOK4, FAIM2, KLRG1, TRIM38, NPHS2, WDR47, FCER1A, TTC21B, CNGA1, KCNJ2, ATAD2, FOSB, MCL1, PLXNA2, BCAT2, MAB21L3, VHLL, MXRA7, BIRC5, TMED9, GAL3ST4, RAB6C, SPARC, PRAMEF2, HBG1, LMNB1, FCGR1A, RPS23, ACTG1, ADAMTS14, MAP2, H4C16, MED15, TTC38, GJA1, CLSTN3, KIF1B, HSPB8, H2AB1, CMC2, ZNF609, STX12, FAM216A, FOXF2, OR5A2, RIPK3, RNASE2, DEK, E2F8, LRP6, SULF1, ZZEF1, CASS4, PREP, SIAE, PALMD, CLMN, ZNF250, CCL4L1, RPS6KA4, RGCC, ATAD5, ZNF724, PLSCR4, FRAT1, NFYA, ANO6, CEP128, OR12D3, KCNK2, NDUFA8, LRRC4, LILRB2, CCNA2, PTRH2, ENTPD8, RPS6KA5, VWF, CCNL1, GIPC2, ABCB8, LPP, RNASE13, CCDC3, MFHAS1, CABLES1, DNAAF4, SLC17A6, TSHB, HMBOX1, STX2, OR13G1, KCNA1, SKA1, ELMO1, F8A1, HSPB2, PNISR, ITGB3, PLLP, CHAC2, TES, MAPK14, SLC7A3, SSRP1, YKT6, DNAH6, ALKBH3, GCA, CSTF2T, RSU1, ASTN1, FCGR3A, EDIL3, KCNA4, ZFP30, PVALB, LHX8, RAB27A, RPP40, TSPY1, DNAJB13, ADAMTS6, GYG1, GPSM2, TTF2, CSNK2A3, IFI6, TMEM263, MNT, LMTK2, GTF3C4, OR7D4, FSD1L, WIPI1, OR52E5, NUMA1, ID2, HSPB3, GTPBP2, NOB1, WEE1, HADHA, CDH17, RPL5, HSPA14, ACSM3, QTMAN, MEF2C, DPPA5, IMPDH2, ARHGAP20, PRKAG2, FNTA, LRRCC1, CYP4X1, CCL1, SUV39H2, CCND1, EGR3, EXOC8, C3AR1, GPR34, ZNF85, CXADR, RABL2A, PIGF, CD4, DDIT4L, CACNA2D3, QSER1, NECTIN2, IFITM5, TMEM151B, ZNF300, BROX, CEACAM8, SH3RF1, NPLOC4, IFT74, ATL2, RIOK1, TAF9, CLDN14, ZNF551, SOAT1, TMEM40, MID2, ROR1, PDZD9, SETD9, UNC119B, TXNRD3, RIN2, DCAKD, TAF1A, RMC1, ACAD10, PNMA2, BNC1, ITGB5, FBLN2, SPIN3, TLR10, SPX, CA2, PPP3CA, LCE3A, FNDC3B, SGO2, RNF187, SRGAP2, MAP1LC3C, TRPS1, ALPL, STARD3, KDELR2, NAT2, ZNF274, ZNF568, MROH2A, TRMT9B, PAGE2, TIMCC, LAMA4, CCDC71, SPINK9, SLC15A1, LGI2, TIGAR, TESC, CLK3, TVP23A, FOXP1, BAMBI, CYSLTR2, PLA2G12A, C10orf120, VPS11, DEFB131A, CKMT1A, DCAF8, SPPL2C, MTMR9, LIN28A, DNAI7, STXBP2, ATP5IF1, RAB19, OR5L2, RASGRP3, KCNH8, DNAI4, STEAP4, LCP1, GBP1, OR8A1, SLC8A1, CASR, SEC61B, COL17A1, DDX10, ABHD17C, FTL, PHF19, CSAD, SPON1, TJP1, HOXC9, CYSTM1, KNL1, BMP8A, REEP3, PXYLP1, TRIM52, SLC25A14, PEX1, ITGB8, IFITM3, SERINC4, GUCA2B, DOK5, CRISPLD1, CDA, MYCN, POTEF, ARF4, AADAC, SH3KBP1, PDPN, ESD, AFAP1, TSLIG3A, MBNL1, CLVS2, GRHL2, BMP2, ATP5PO, RAD21L1, PDHA2, AMBN, HASPIN, NEK2, TSPAN1, ATP9A, ZNF780A, RBX1, IGFBP3, OR2T11, GNPDA2, FANCA, MSS51, BEST4, ZNF830, TRMT6, MMP2, SPMIP4, FBP1, POC1A, ATP6V0A1, HLA-DQB1, ADAMTSL4, MTHFD2, ADAMTSL1, SLC22A25, TUBB, HMGN2, NAA15, ZNF704, PRAMEF15, BNIP3, H3C3, TOB1, PTGDS, CERCAM, PLOD2, ARHGAP35, AGR3, PODXL, MME, PHYHD1, ZNF749, RTL1, MAP2K3, SCFD2, LCA5, SUDS3, NIBAN2, SPTBN1, PPP1R14A, LAMB3, CDK6, HOXB13, UBXN10, CDY1, CC2D2B, GUK1, KIF2C, RRM1, ANKZF1, EPB41L3, GADD45A, TRDN, GRIN2A, PITPNM1, GOLGA3, GAREM1, PNMT, SLC4A8, TUBA1B, ZNF426, OLFM4, COQ10B, DDX60L, CCR6, NPRL2, MAT2A, PTPA, HMGA2, LUC7L3, PGM2L1, YES1, PMCH, ACKR1, TMEM109, ANKRD29, CFI, PITRM1, OAZ3, PIP4K2C, SPHKAP, AMIGO2, RFPL3, FKBP5, ATOX1, ZNF182, HLA-DPB1, HAPLN1, WWP1, SGCB, CDCA2, MAGEB2, ZNF439, RAB1B, INTS6, HBG2, H3C12, PDIA4, MTG2, RPGR, ING4, KIF4A, SLC7A11, LHFPL6, MSH6, PLAGL1, CCNB1IP1, BBOF1, PFN2, MRPS9, PPL, SPINK7, GPM6A, DSC1, PPP1R15B, GCNT3, OR52B4, SPTLC3, LRRFIP1, RFC5, HAS3, C2CD5, SERPINI1, THOC3, KCTD16, RFX3, BICDL1, AKIP1, LAMC2, SGSM2, SERPINA6, SNRPN, FYN, EZR, PDE2A, ST3GAL4, C1orf21, NGEF, TACC1, H3C2, PRDM13, CEP295, SLC17A5, MED19, FAM20A, CRISP2, SYNRG, PRAMEF5, NARF, ABCC3, PEG10, DBF4B, SPATA13, BCL2L14, ANAPC7, AKAP12, SORL1, NCR3LG1, UBE2L3, MEGF10, ZNF277, SEMA4D, B3GNT6, PPP1R13L, SLC16A7, PMAIP1, EFNB1, USP28, QTGAL, TXNDC17, P4HA2, TMEM156, GBP6, TCP11L2, OR10G4, POPDC2, WDR19, KMO, TICRR, TANGO6, ATP8B1, ABCG8, MEI1, CMTM8, TBC1D31, ADAMTS9, MMD, OR4A15, HLA-F, CDC25C, BNC2, PSMB10, SPOCK3, GBP5, CDC42EP3, RAN, BLCAP, HSD17B7, LRRC70, ZSCAN2, CD59, FABP7, RSPO3, ZDHHC9, KIF24, ANP32E, OR8G5, RD3, FAM13B, UGT3A2, MAGEA11, APCDD1, DOCK11, PTER, R3HDML, TRA, XRCC5, TSFM, PLSCR2, UPK1B, YEATS2, SLC16A14, FREM2, DSCC1, PRXL2A, HUWE1, C5, SULT1A3, JTB, PTPN9, CARS1, ZFP36, FERRY3, ZNF519, C6orf52, OR4C5, TACC3, ZNF821, YIPF2, SRP68, LHCGR, USP17L2, CPT1C, CYB5D1, PFKFB2, CYP24A1, ANGPTL2, HMGCLL1, RPL26L1, NF1, H1-0, SLC35A3, SLC41A2, GCDH, AOPEP, POLA2, KLRD1, OR8D4, MOV10L1, EMP1, P3H4, PPT1, CD52, PROCR, SNCAIP, ZBTB48, ZNHIT6, TIMP3, ANP32A, GPR87, CNKSR2, GALNT2, OR51V1, OR2L8, MCM2, DMP1, LONP1, MAP3K2, DCPS, POLR2L, PIH1D2, RASL11B, SPEF2, TFF1, PELI2, MATN2, NPFFR2, NEU1, BEND3, SLC2A12, CBLN2, DCLK3, TEK, TPSAB1, ZFP28, FNBP1, LECT2, CAVIN1, HLA-C, ING1, STIM1, ZSCAN12, MAPK6, KRTAP20-4, OSBPL6, MPO, ZNF491, TOP3B, ARL4D, PPTC7, DIMT1, EML5, PAQR4, LYVE1, ZNF594, GABRE, WSB1, GAPDHS, RTCA, ASB15, DLX5, FCHO1, C11orf65, NACA2, RSL1D1, SLC6A4, DIPK2A, FDPS, AASS, ELL2, CHAF1B, NKAIN1, CEMIP, DCBLD1, GJA10, SULT1C2, FAR2, TXNDC8, TIAM2, GCNT7, PCDH19, LRATD2, ERMP1, RNASE3, FKBP1A, OR2L2, HSD11B1, MGLL, P2RY6, CFAP141, CDYL2, DBI, STON2, KRTAP4-4, FHIP2B, VPS37A, ZMYM3, SERGEF, OR4M2, NDUFA1, SEC61G, TXNDC11, RCN1, ACOT12, ZNF135, NABP1, DLC1, ANO1, NAF1, ZEB1, TRIM21, SLC13A5, ORMDL2, RTKN2, FAM204A, FBLN1, PKM, TAFA1, UBTD2, AURKA, NR4A2, KRT18, RAD21, MYDGF, PHEX, NCOA3, FCAR, CBX5, ENO4, VIPR2, OSBPL1A, OSBPL3, LRRC56, GTF2H4, ESPNL, GPR151, CATSPERT, SLC29A2, ZNF440, HMGB1, DGCR8, MMP14, EDEM3, USP26, DGKD, CD9, ZNF487, HAPLN3, ZYX, DHX16, LRRC63, SURF1, COL1A1, APOBEC3D, YJU2, CXCR4, ARHGEF28, FAM20B, GGA2, NCAPD3, POLD2, HAVCR2, PROS1, OR1E2, ATXN1, RCBTB2, POP1, ACP5, SLC37A4, RAB25, CTNNA3, SPP2, C1QB, COPZ2, RAI14, ACKR3, CPLX1, GNA14, GMCL1, S100A7A, S100A14, SLC25A4, PFKFB3, PTCHD4, EYA2, RPP25L, GART, CCDC171, NUAK1, ASB10, MFSD11, CENPH, OPCML, PLAC9, AP1S2, OR56A3, ARMC1, IDS, MRTFA, POLDIP2, TRAM1L1, PRLHR, NECAP2, FAM185A, MND1, OR4N4, PKP2, KRTAP20-3, SH3BGRL2, MCM10, SP4, DSPP, KRT222, UTP25, CSTF3, MOSMO, CCNE1, NMB, SORT1, UBXN8, SGCE, FANCD2, FRMD3, CABP4, TRIM24, F2R, ZNF711, CCNO, FJX1, MRPL33, TTPAL, PCDH9, PPIH, ATP13A2, PIK3C2A, ITGA4, RPGRIP1L, DUSP12, BNIP1, AKAP14, FUS, CDK5, PDXDC1, ZFAND5, PTPN20, NPEPPS, OR5M9, CLEC12B, RGL1, UBE2E2, PTCD3, PUS3, CDR2, POLE2, POU6F1, CDIN1, IGF2, RPL36AL, EIF2AK3, TSGA10IP, NCAPH, SHOX2, CPPED1, CROT, LTA, DUSP6, LRIT1, MOBP, TMEM196, SEC11C, TEX9, FRG1, MIEN1, TRIM33, POLD3, NOP53, HNRNPU, LDHA, NUMB, ZNF146, MRPL34, KCNJ14, PLP2, DIPK1C, S100A13, TTI2, HTN3, ZSCAN32, CXCL14, SUGP2, HMGN5, STAT5A, MACROH2A1, TMEM59, EBF1, ORC5, ANTXR1, KLF11, MUC17, PGBD2, LCE1E, DPAGT1, SNRNP200, RAB32, C17orf58, PPME1, ZNF273, RREB1, EIF3F, LRRIQ3, TCEAL4, PPID, ERBIN, PIP5K1B, SAV1, LGALS3, CRYGA, EPHA3, MAGEC3, STAT4, OTX1, BANP, CDH13, OR4D9, CCT6B, MBNL2, PZP, SH3GLB2, PCOLCE, UROD, SLC25A33, KCNE2, DEPTOR, IER3IP1, TLE4, DCLRE1A, SMIM43, DTNA, PLAC8, ANKFY1, ATF4, NFE2L1, VWDE, DEFB109B, NPTX1, BLVRA, ZNF384, ATP6V1F, SPAM1, ACAT1, INTS14, HNRNPH2, LRRC31, PDCL3, SH2D4A, TMEM214, DRAP1, KRTAP2-1, CDCA7L, IRX1, NACA, NRG4, H2BC1, DRD5, KDELR1, PACRGL, C1orf115, PRIM1, FAM117A, RNF182, TGS1, TPMT, ABCA6, FN1, HLCS, PRAMEF4, STARD10, ADGRL2, GPHA2, ABHD13, ZFP36L1, GALNT5, PGBD1, GTSE1, RAB11A, ZNF275, BPNT2, TENT5A, QPCT, METTL15, FBXO32, HPS5, GOT1, GATA1, OR1L1, TMEM175, LYRM2, ALOX5AP, ZBTB1, AIFM1, RAB3C, HOMER2, ZNF438, SELENOH, GDPD5, IFNA16, SPRED3, OR10A7, HAUS5, HNRNPD, CLCN4, EMC7, TCF7L1, NUCB1, GFRAL, NAV2, RBM4B, DMAC2, PAG1, TRIM48, YIPF7, KLF4, FAM91A1, LOX, SERPINB2, PDE6G, SPECC1, RSAD1, RBBP5, NDC1, TPI1, IL9, PDGFRA, CHL1, ZNF23, SLC25A35, NYNRIN, ELFN2, KHDC3L, DLGAP3, SEMA7A, RNF11, MUSK, ACSL3, UBA7, SCO1, RELT, ACP3, FLVCR2, TMT1A, ABCA10, NMNAT2, COMP, LAMTOR1, AHNAK2, ARID5B, UBQLN3, SURF4, MLXIPL, KPLCE, GSTM1, HECA, TNFSF10, FSCN1, PUM3, SMARCC1, PARD3B, CPEB4, ADGRF1, IKBKB, GCSH, TMEM135, BCOR, PDIA5, KIAA0408, KRT71, EDAR, PSTPIP1, ATP8B2, SERINC5, SNRK, ATP10D, KLF6, TRIM68, MLN, SUN3, WASF1, AQR, OR10W1, SAMD8, TPM2, GOLGA7B, CFHR1, GLB1L3, LMO4, ARMC3, ERV3-1

Column: 12864_2015_1783_MOESM1_ESM.xls-Table_S1-Unnamed_1
Genes (576): MRAP2, QTRT2, MIS18BP1, TSPAN5, CCDC82, PAIP2B, XPO1, CCNB1IP1, CHML, NUFIP1, KIF20B, TFAP2A, GCA, MKI67, H2BC18, ZNF492, TTC8, VWA2, MCM6, ARFGEF3, POLQ, BBS7, ANXA6, CCNB1, NOAZFP, OSMR, ORC5, KIF20A, ZNF177, NUDT4B, NUSAP1, MELK, HLA-B, TRHDE, CLSPN, PRIM1, ZDHHC15, ZFP69B, ZNF286A, RPP30, FBXO5, C5, ZNF850, CNTRL, NUF2, ARHGEF3, CCDC15, EXO5, RIMS2, ACAT2, NFIB, ARL15, CHEK1, H3C2, CEMIP2, RNF175, RAD51B, TMEM216, TRAPPC1, SHCBP1, ZNF607, TGFB2, GJC1, CKAP2L, ZNF22, KIFC1, MAPK14, CSPP1, TMEFF1, MSMO1, ZNF578, NUDCD1, SLF1, TSPAN8, CASP6, CDK6, PRPF4, DIAPH1, STRBP, ZNF695, HLA-C, WDHD1, DLX5, NEK3, F2R, ESCO2, MAGI1, LRR1, PIGF, KIF23, SDHD, STIM2, RPL22L1, CENPW, SLC4A7, CEP55, DEPDC1, HERC3, SPINK5, MBNL3, FLRT2, ADGRF1, GINS1, SULF1, LRRC49, H4C6, EEIG2, BRIP1, RCN1, ALG10B, H2AC21, CENPK, MXRA5, MEIS1, PDE5A, ZNF345, ZNF704, SGO1, CALCRL, POLB, PHF14, AOPEP, GGH, TMEM97, SPRY4, NME5, ANKRD36, TOM1L1, VWDE, ANXA3, PLA2G4A, DHX40, KIF11, CHRNA5, TLE1, UMPS, FIGNL1, DPH5, KIF4A, HMCN1, DEFB109B, CPM, ZNF300, SKP2, SRPK1, CHSY3, FAM177B, KIAA0825, HMMR, PPAT, PARP8, PPT1, TAS2R31, EPHA7, H3C8, LSM5, WDR75, TPX2, TBC1D31, SGMS1, CCNA2, GPSM2, TSGA10, ATXN1, SPRED1, MOXD1, PPP2R3A, NIF3L1, MSH2, WDR76, RCL1, FGF9, HELLS, TTK, PGD, ADAM22, CTNNAL1, RIGI, PROM1, H1-3, LMNB1, H3C7, CDKL2, NUDT12, WEE1, NADK2, ZNF626, ADCY2, LRRIQ1, CCDC34, NEIL3, TAF1A, NR5A2, COQ5, SAAL1, CYP26A1, NEMP1, MAPK10, GLCCI1, TSPAN12, PSAT1, PTGS2, VCAN, ARHGEF10, MTBP, KNL1, H2AC11, FRAS1, PNPT1, FAM111A, ASPM, METTL15, CASP8AP2, TMSB4X, PRIM2, SGO2, H2BC12, H2AC4, UBA2, NCAPG2, ANAPC1, LPAR6, TRPA1, PBK, BRCA2, MASTL, H2AC17, TIMP3, WASF1, H4C2, THSD7A, BORA, TRPC1, RBP1, NEMP2, HMGCS1, ZNF311, WDR19, RAD51AP1, FAM184A, CDC7, PCLAF, PARVA, SPC25, CDO1, ETV5, DIAPH3, DCC, SEMA3A, RNASEH2A, LIFR, BIRC5, HJURP, NAA25, CHN2, THNSL1, AVIL, PHACTR2, SAMD9, ZNF519, KIF14, CENPV, SLC35A3, MAP2, ARHGAP11B, CCDC186, ZNF383, RPGRIP1L, TDRD1, RFC3, NUBPL, TRIB2, CKS1B, ZFP42, PTBP2, IL17RD, CCDC18, ZNF404, POLR1E, CENPI, NABP1, AP1S2, ZNF287, ABCB7, FANCD2, MPPED2, EPHA4, ZGRF1, SPOCK3, ORC6, DDAH1, DET1, SFRP1, ACSL4, ZWILCH, C4orf46, TOP2A, FREM2, COL5A2, SEMA3E, ZNF780B, CCDC138, DEPDC1B, AURKA, SKA3, SUV39H2, ZNF823, MND1, EZH2, WRN, ZFP62, DTL, SPRY1, LAYN, NUP93, PLK4, DLGAP5, OSGEPL1, LRATD2, RYR2, EFEMP1, BRCA1, COL25A1, FAM111B, RTTN, MYBL1, CDCA7, CAVIN4, USP10, ATRNL1, PTHLH, MYLIP, FRZB, PLK1, ZNF90, NUP107, DNAAF11, PCLO, NEK2, TXNIP, CCNB2, KIF15, ZNF14, DUSP6, DHFR, TYMS, NUP35, PCNA, PRC1, MIPOL1, ANKRD36B, NLGN1, NEDD1, ITGA2, CCNE2, FAM9A, TNFSF15, DYNC2H1, SNRPN, NT5C3B, ATAD5, RFC5, H2AC16, ERCC6L, NAP1L2, SLC16A10, MAL2, NBAS, RAD18, H1-1, TRIM59, HAS3, ATAD2, MACC1, ZNF730, TLR3, BCAT1, DDX20, PLSCR1, BUB1, KNTC1, ASCL4, FOLH1, NDC80, TNC, KIAA1328, GRHL2, ZNF426, SPRY2, CCDC80, FANCL, H4C4, FKBP4, XRCC2, C18orf54, UNC5C, SMC2, NUP155, ZNF521, EXO1, CABLES1, KCTD20, SEMA3D, KIF18A, EYS, CAMKMT, USP13, CENPF, SCLT1, CDKN3, ADGRB3, FUT8, H2BC9, ANKRD22, ISL1, ARHGEF26, ZNF780A, CENPO, NUDT4, ZFYVE16, ZNF660, ANLN, LAMB1, ITGB3BP, GLMN, IFITM1, ECT2, CCDC148, HMGB2, SLC35F1, ST6GAL1, ZNF860, USP44, H1-5, SASS6, H2BC17, ZNF43, AASS, ERO1B, ZBTB35, PLEKHH2, UBXN8, LSG1, ST8SIA4, MRPL50, USP28, MYO3A, CDC45, FANCB, ETV1, DNAH14, MCM8, BBS5, FANCC, ELOVL6, DMC1, KIF4B, EXOSC9, NF1, MIS12, RRP15, NSUN6, SEMA6A, OCLN, DNA2, AADAT, EXOC6, TM6SF1, GCNT1, EXOSC8, NEK11, RFC2, ZNF724, KPNA2, CAMK4, FIRRM, H4C13, EIF4E3, NUP37, LMO3, MYOF, ZNF670, SNRPE, KBTBD2, BUB3, PRPS1, HLA-A, THBS1, RRM2, ARMC1, ZNF566, RMI1, YES1, MAD2L1, EDN1, ZNF124, HLA-G, CDCA7L, GINS2, CADM1, ACTA2, H2AC14, PDGFC, BUB1B, SLFN13, CENPE, H2BC13, H4C14, H4C3, EPB41L4A, FARSB, BROX, HMGN5, HELB, CEP152, H2AC13, DACH1, SLC26A4, CKS2, FAT4, PPIH, PEG10, RFC4, IFITM3, GALNT3, CCN1, LRRCC1, LHFPL7, TMPO, PBOV1, ARHGAP11A, CDC6, LYAR, GLRX, NCAPG, TDP1, SERTAD4, MACIR, CPSF6, ASAH2, TMEM67, ABLIM1, UBE2T, MCM4, SLC27A2, MCM10, DCP2, KIF5C, ABCE1, IFT52, GUCY1A1, CSRNP3, RGL1, CPAP, MNS1, B3GALNT2, RLIM, ACSM3, CCDC171, KCNT2, H3C11, MCM7, NGDN, HFM1, SKA1, PRTFDC1, ANO4, ZNF709, NAALAD2, CENPU, ZFP37, H2BC14, MCCC1, CEP57L1, ADAMTS19, CEP128

Column: 12864_2015_1783_MOESM1_ESM.xls-Table_S2-Unnamed_1
Genes (267): ENC1, GYG1, NOTCH2, SLC25A33, CCPG1, TEX47, ATP10D, MNDA, ASTN1, RGS2, PIP5K1B, CTTNBP2NL, RRAGD, TFPI, RDH10, MMP20, DIO2, DMP1, AMBN, REP15, ZNF440, SLC4A4, OLFM4, SV2B, LMTK2, SMIM14, PNPLA8, SLC17A5, ENTPD3, CKMT1A, RGCC, CBR1, MTSS1, MYO6, RNF19B, COX4I2, PTPRZ1, TRDN, PGK1, OR6T1, SMPDL3A, NUAK1, HBG1, ELMO1, HIP1, AKAP14, HSD17B3, CPE, PHEX, OR6K6, BGN, JTB, RHOQ, ZNF622, FMN1, HBG2, ENAM, CPEB4, RGS13, BNIP3, ARHGAP26, PEA15, ATP6V0A1, KMT5A, ADAMTS6, P4HA2, XPR1, NDRG1, SLC13A5, HIGD2A, FKBP5, SPOCK1, PFKFB3, PLOD2, TIPARP, MEDAG, SLC7A11, GPI, GIPC2, SLC9B2, PGM2L1, B4GALT1, ALPL, PIK3R1, MMD, TCP11L2, MMP16, KAT2B, HLA-DRA, MAF, FRK, GFRA2, WIPI1, PWWP3B, INTS6, TXNDC17, FAM20A, CPEB2, LAMB3, AMIGO2, LEPROTL1, NPFFR2, COX17, PITHD1, BTBD3, CRYAB, DOCK8, IL1R1, GPNMB, SRGAP2, CXADR, ADGRF4, FAT2, KRT15, ANO5, BHLHE40, NDFIP2, FBLN1, UBE2Q2, GJB2, CRYBG3, IGF2, LAMA3, FHIP1A, FBXW7, NMNAT2, JCHAIN, OTUD3, MAFB, PCSK1, F5, EPHA3, GJB6, NMNAT1, DSPP, IGFBP5, NCOR2, TACC1, SACK1D, S100A14, SUGCT, SLC45A4, GABRE, PID1, GAL3ST4, SPECC1, SULF2, IL33, PCDH9, QTMAN, PAPSS2, SGCZ, HEATR5A, SLC35G1, MXD1, PLSCR4, AHNAK2, ZNF439, ARHGAP42, KCNK2, IMPA1, SORBS2, CDH8, LPAR1, IGFL2, STEAP4, GPR39, LSAMP, TESC, TLL1, CCL2, PALMD, CMTM8, YARS1, BLNK, HSPB8, GALNT2, SERPINA1, ZNF385B, NOMO3, CHST1, NIBAN1, DDX21, ACADL, NETO2, SHISAL2B, MPZL2, COXFA4L2, A2M, RUFY3, SERPINB13, STX12, RASL11B, AFAP1L2, LAMC2, NDRG3, CA5B, LPCAT2, FXYD3, EPS8, AKAP12, ADAMTS9, PLIN2, REEP3, P3H2, SPINT2, TIAM2, PPARGC1A, ATP6V0D1, LAMC1, MAPK6, SLC15A1, ARHGAP28, MCF2L2, FGF20, NECTIN4, COLGALT2, FKBP11, TNFSF4, SPHKAP, TJP1, BMP8A, BNC1, SURF4, LGI2, QPCT, MGAT4C, MAP7D2, GPR87, WDR47, OPCML, HPGD, TMBIM1, HSPH1, KCNH5, TMEM144, SORCS1, RCAN1, CMC2, SHANK2, COPZ2, ATP1B1, FNDC3B, B4GALT6, CXCL14, EGLN3, ARHGAP20, STON1-GTF2A1L, SLC24A4, GASK1B, MGST2, SLC41A2, AMTN, SKIL, ELL2, SYNPO2, HAS2, ARRDC3, STON2, CDH13, SYNPR, LAMA2, TRPM7, PXYLP1, NKAIN3, PGBD1, AHCYL2

Column: 12864_2015_1783_MOESM2_ESM.xls-Table_S3-Unnamed_1
Genes (72): WEE1, LAMA3, SPRY2, SLC15A1, SPRY1, SLC4A4, SLC27A2, SLC24A4, CCNB1, TFAP2A, MTBP, BMP8A, CDK6, JCHAIN, ATP6V0D1, CCNE2, EXO1, SLC35A3, THBS1, SLC17A5, GPSM2, SLC41A2, CDKL2, SULF1, SLC7A11, DMP1, AMTN, ATP6V0A1, MSH2, PHEX, MMP16, CDKN3, SLC45A4, DSPP, SLC26A4, TRPC1, AMBN, TRPM7, SLC13A5, ADGRF1, ENAM, FGF20, SPRY4, CCNB2, CDH13, DLX5, ATP1B1, MAPK14, RMI1, CABLES1, MAPK6, SLC25A33, CDH8, MMP20, CCNA2, IL17RD, MAPK10, CCNB1IP1, LAMC2, LAMC1, IL33, SLC16A10, AMIGO2, TGFB2, TRPA1, LAMA2, IL1R1, ALPL, CASP6, SLC4A7, SLC35F1, CASP8AP2
